Paper: PMC4287344
Source: Rummagene, which extracts columns of genes from supplementary tables. Genes are given as human symbols even where the study used another organism, and not in the table's order.

Column: pgen.1004835.s007.xls-exome_sequence_ERF_GWAS-GENE
Caption: associations so far are best explained by the leading GWAS hits in these regions (**S3 Table**)  Results from exome sequence association study.(XLS)  Click here for additional data file
Genes (26): SLC16A9, ARSB, CTCF, ACADL, SLC7A6OS, BHMT, CPS1, ZFP90, EDC4, RPL37A, SMPD3, IGFBP5, LCAT, SLC7A6, SLC25A1, IGFBP2, ATP6V0D1, FAM13C, PRODH, KCNJ16, BHMT2, DMGDH, KCNJ2, CDH1, PRMT7, PEX26
